Paper: PMC6612077
Source: Rummagene, which extracts columns of genes from supplementary tables. Genes are given as human symbols even where the study used another organism, and not in the table's order.

Column: 12879_2019_Article_4226.nxml--Study
Caption: at the initial search, of which 327 were removed as duplicates. After screening process, **1**  Characteristics and quality assessment score of 10 included literaturesp1p2p3p4p5p5.1p6p7p8p9p10
Genes (4): EXOSC10, EXOSC2, EXOSC8, EXOSC9
